Paper: PMC8976331
Gene lists read by software from the paper's tables and supplementary files (Rummagene). Names were converted to human gene symbols, whatever the organism studied; row order is not kept.

Column: 12864_2022_8513_MOESM5_ESM.docx-0-Fragment_name
Caption: at 98 °C for 2 min, 40 cycles of 98 °C for 10 s, **5**  Additional file 5: Table S5. Primers used for PCR amplification of the mitochondrial genome of Bopyroides hippolytes
Genes (10): F5, F8, F2, ATP5PF, F7, F12, F10, F11, F9, F3
